Source: Rummagene, which extracts columns of genes from supplementary tables. Genes are given as human symbols even where the study used another organism, and not in the table's order.

Genes (36): EVI2B, MSH2, ITGAL, TP63, DIRAS3, KRT5, RFC4, CDC20, ITK, TLR3, ARHGAP9, BMPR1A, ATIC, CD247, NKG7, RERGL, RAD51C, KARS1, PIK3CA, YARS1, RELN, RBBP7, CST7, NTRK2, RAB11A, PKM, LEF1, TFEC, LDHA, CD52, MYO1C, IPO4, PFKP, SHANK2, MYO9A, ENO1
Column: tcr-10-05-2009.nxml--Probe
Caption: another web tool that provided pooled analysis of multiple GEO datasets. As listed in **Table 2**  Cox regression analysis of identified genes using KM plotter web-toolLower CI221060_s_atITGALCST7CD247CD52NKG7ARHGAP9ITKTFECEVI2B213721_atRBBP7NTRK2PIK3CAKRT5MSH2LEF1RFC4TP63RAD51C201466_s_atRAB11ASHANK2DIRAS3RERGLMYO1CMYO9ATLR3BMPR1ARELN201000_atATICCDC20ENO1IPO4KARSLDHAPFKPPKMYARS

Paper: PMC8798563
